Paper: PMC10637895
Gene lists read by software from the paper's tables and supplementary files (Rummagene). Names were converted to human gene symbols, whatever the organism studied; row order is not kept.

Column: mmc2.xlsx-co_deg-Information_of_DEGs_observed_in_at_least_three_studies_at_gene_level
Caption: Supplementary material
Genes (174): ABCA13, ACSM3, ACVR1B, ADAM2, ADAMTS7, ADAMTS8, ANO7, ANTXR1, APBB1IP, ARHGAP9, ASTE1, B4GALNT1, BPI, BTNL9, C7orf57, CACNA2D4, CACNB1, CCDC170, CD226, CD37, CDH11, CDH13, CEACAM6, CELF2, CGB3, CGB5, CGB7, CGB8, CHST3, CLDN6, CLDN9, CLTCL1, CNTN1, CNTNAP1, CYP4F3, DDR2, DEFA4, DLK2, DOK1, DZIP1, ECM2, EID2B, EPHX3, ERBB3, ERP44, EVA1C, EXOG, F10, FAM222A, FCRL1, FOLR3, FOSB, FSD1L, GAB2, GAS1, GDAP1, GLRA3, GPR173, GPR18, GRIK2, GSDMA, GSPT2, HAND2, HECW1, HHIPL1, HNRNPH3, HSD17B13, IGFBP7, IGFBPL1, IHO1, IKZF1, IL13RA1, IL18RAP, IL6, KATNAL1, KCNA7, KCND3, KCNK6, KCNQ3, KCNQ5, KCTD7, KLHL13, LAMA5, LARGE1, LEP, LGALS1, LHB, LHFPL1, LHFPL6, LILRA5, MARCHF2, MGAM, MMP8, MPO, MS4A15, MT2A, MTX1, MYO15A, NAMPT, NEK11, NLRP2, NOMO3, NTF4, NXPE3, OGN, OLFM4, ORM1, P2RY14, PABPC5, PARP15, PCDHB14, PCDHB7, PCOLCE, PFKL, PGAP4, PGR, PINLYP, PIP4P2, PPM1K, PRDX6, PRKCA, PROK2, PRRG1, PRTN3, RAB37, RARRES1, RASA3, RASD2, RASGRP2, RASL10B, RBM43, REM2, RHOQ, RNF150, ROBO1, S100A12, S100A8, SAXO3, SCUBE2, SLC1A1, SLC24A3, SLC6A16, SNAP25, SNPH, SOX13, SRSF12, STING1, STX1A, SULF1, SUSD5, SYT11, TBC1D22B, TBC1D26, TCEAL5, TCN1, TIMP4, TIPE3, TMOD2, TP53BP1, TRABD2B, TRPV5, TSHZ2, TSPAN5, USP13, VCAN, VTN, WDR18, WDR6, XDH, ZNF233, ZNF442, ZNF618, ZNF660, ZNF844

Column: mmc6.xlsx-housekeeping_gene-Information_and_dysregulation_of_selected_housekeeper_gene_in_the_text_of_FGR; mmc6.xlsx-housekeeping_gene-Unnamed_3
Caption: Supplementary material
Genes (19): ACTB, AHSP, B2M, CYB561, CYC1, GAPDH, GUSB, HBS1L, HMBS, HPRT1, PPIA, PRKG1, RPLP0, SDHA, TBP, TFRC, TOP1, UBC, YWHAZ

Column: mmc6.xlsx-housekeeping_gene-Unnamed_1
Caption: Supplementary material
Genes (19): ACTB, AHSP, B2M, CYB561, CYC1, GAPDH, GUSB, HBS1L, HMBS, HPRT1, PGK1, PPIA, RPLP0, SDHA, TBP, TFRC, TOP1, UBC, YWHAZ

Column: mmc3.xlsx-co_det-Information_of_DEGs_observed_in_at_least_three_studies_at_transcrip_level
Caption: Supplementary material
Genes (148): ACSM3, ACVR1B, ADAMTS2, ADAMTS4, ADAMTS7, ADAMTS8, ADGRG6, ANGPT2, ANKRD34A, ANKRD65, ANPEP, ANTXR1, ANXA1, ARHGAP45, ATMIN, AXL, BCAR3, BEST1, BMP1, BTBD3, BTNL9, C18orf54, CCDC170, CDH11, CEACAM6, CEACAM8, CGB3, CGB5, CGB7, CGB8, CHST3, CLTC, CMYA5, CNN2, CNTLN, CNTNAP1, CYP4F3, DEFA4, DENND4A, DST, ECM2, EMB, FAM124A, FCAR, FER1L5, GAS1, GBA1, GDA, GLRA3, GPR137, GPR173, GPT2, HAND2, HHIPL1, HSD17B12, HSPB6, IDH1, IFT38, IGFBP5, IGFBPL1, IL31RA, INF2, ITGA1, ITGA5, KCNA7, KCNK6, KCNS2, KIF6, LAMA5, LAPTM4A, LARP6, LDLR, LEP, LHFPL1, LHFPL6, LIMCH1, MGAM, MPO, MYH9, MYO15A, NEBL, NEURL1, NFIA, NTNG2, NUPR1, OLFM4, OLFML1, P2RY14, PABPC5, PACSIN3, PADI4, PARP8, PCDHB7, PGM2L1, PGR, PIK3R1, PIWIL2, PLEKHH2, PPIA, PRKCB, RARRES1, RASA3, RASD2, RASL10B, RBM22, RBM43, REV3L, RHOQ, RNF150, RUVBL1, S100A12, S100A8, SAXO3, SCUBE2, SENP6, SEPTIN9, SERPINH1, SH2D3C, SHC4, SIRPB1, SLC1A1, SLC24A3, SLC30A2, SNX9, SPMIP1, SPTLC3, SRSF12, STX1A, SULT1C2, SUSD5, SYT11, TBCD, TCEAL5, TERF1, TIMP4, TMEM37, TMOD2, TRABD2B, TSHZ2, TTC39C, VCAN, VSIG10L, VTN, XDH, ZNF660, ZNF717, ZNF718, ZNF844
